Paper: PMC11286358
Source: Rummagene, which extracts columns of genes from supplementary tables. Genes are given as human symbols even where the study used another organism, and not in the table's order.

Column: 43018_2024_740_MOESM6_ESM.xlsx-Fig5_f-Unnamed_0
Genes (5): KAT6A, MYC, RUNX1, TBL1XR1, TERT

Column: 43018_2024_740_MOESM8_ESM.xlsx-Extended_Data_Fig_3d-Genes_in_core_assemblies_n_90
Genes (90): AR, ATM, ATR, AURKA, AURKB, BARD1, BCL6, BLM, BRCA1, BRCA2, BRIP1, BUB1B, CCND1, CCND2, CCND3, CCNE1, CCNE2, CDK4, CDK5, CDK6, CDKN1A, CDKN1B, CDKN1C, CDKN2A, CDKN2B, CDKN2C, CHD4, CHEK1, CHEK2, CKS1B, CREBBP, CTNNB1, DAXX, E2F1, E2F2, E2F3, E2F4, E2F5, EGF, EGFR, EP300, ERBB3, ERBB4, FANCD2, FGF1, FGF2, FGF5, FGF7, FRS2, HDAC1, HDAC2, HLA-A, IGF1, IGF2, KAT6A, MDM2, MDM4, MKI67, MLH1, MLH3, MSH2, MSH3, MSH6, MYB, MYC, NPM1, PARP1, PML, PMS1, PMS2, POLD1, POLE, RAD51, RAD51C, RB1, RBL1, RBL2, REL, RUNX1, SMAD2, TBL1XR1, TERT, TFDP1, TNF, TOP2A, TP53, TP63, WRN, XRCC2, YEATS4
